Paper: PMC6748972
Gene lists read by software from the paper's tables and supplementary files (Rummagene). Names were converted to human gene symbols, whatever the organism studied; row order is not kept.

Column: 41467_2019_12173_MOESM13_ESM.xlsx-SD9-GTEx_analysis-Unnamed_5; 41467_2019_12173_MOESM18_ESM.xlsx-Supp_Figure_5-Unnamed_1
Caption: is lead eQTL for at least one gene (Supplementary Data 8 and Supplementary Data **9**)  Supplementary Data 9
Genes (55): ABCF1 BCAR1 BRCC3 C14orf39 C4A C6orf15 CCHCR1 CIBAR2 CNTN2 CTRB1 CTRB2 CYYR1 DDR1 DNASE1L1 DSTYK EMD F8 F8A1 FAM124B FAM3A FAM50A FBXO38 GABRR1 GDI1 HLA-C IFITM1 IFITM2 IFITM3 INHBA IRAK1 LAGE3 MEPE MICA MICB MUC22 PGGHG PLXNA3 PM20D2 POU5F1 PSORS1C2 RBBP5 RPL10 SCGB3A2 SFTA2 SIX6 SPINK13 SPINK6 SPP1 TCF19 TMCC2 TMEM187 TMEM81 UBL4A VARS2 WDFY1
